Source: Rummagene, which extracts columns of genes from supplementary tables. Genes are given as human symbols even where the study used another organism, and not in the table's order.

Genes (180): ACE, ACE2, ADAM17, ADAMTS5, AKR1A1, AKR1B1, AKT1, ALB, ALK, ALOX5, ANPEP, APEX1, APP, BCL2, BCL2L1, BTK, C5AR1, CA6, CALCA, CASP1, CASP3, CASP6, CAV1, CCL2, CCR4, CD38, CD40LG, CDC42, CEBPB, CFD, CHUK, COL1A1, CRP, CTSB, CTSD, CTSG, CXCL10, CXCL11, CXCL2, CXCL8, CXCR1, CXCR2, CYP3A4, DHFR, DPP4, ECE1, EDNRA, EDNRB, EGF, EGFR, EGLN1, ELANE, EPHX2, ERBB2, ERBB3, F2, F3, FASN, FLT4, FOS, FPR2, FTO, FYN, GCK, GLO1, GSTP1, GZMB, HAS2, HIF1A, HMGCR, HMOX1, HPGD, HSP90B1, HSPB1, ICAM1, IDO1, IFNG, IKBKB, IL10, IL1A, IL1B, IL2, IL23A, IL2RA, IL4, IL6, ILK, INS, INSR, IRAK4, ITGAL, ITGB1, ITK, JUN, KCNH2, KCNMA1, LDHB, MAOA, MAP2K1, MAPK1, MAPK10, MAPK14, MAPK3, MAPK8, MCL1, MDM2, MGAM, MIF, MME, MMP1, MMP12, MMP13, MMP16, MMP2, MMP3, MMP8, MMP9, MPO, MYLK, NFKBIA, NOS2, NOS3, ODC1, P2RX7, PAK4, PARP1, PDE4B, PIK3CA, PIK3CB, PIK3CG, PIK3R1, PIM2, PLA2G2A, PLA2G7, PLAT, PLAU, PNP, PPARA, PPP1CA, PRF1, PRKCA, PRKD1, PSMB8, PTGER2, PTGES, PTGS1, PTGS2, PTK2, PTPRC, RAC1, RELA, RIPK3, ROCK1, SCD, SELE, SERPINE1, SH2D2A, SIRT1, SOD1, SPP1, SRC, STAT1, STAT3, STAT6, TBK1, TGFB1, THBD, TKT, TLR4, TLR9, TNF, TP53, TTR, TYK2, TYMS, UBA1, VCAM1, VEGFA, WLS, XDH
Column: peerj-13-19960-s001.xlsx-Sheet1-Target

Genes (167): ACE, ACE2, ADAM17, ADAMTS5, AKR1B1, AKT1, ALB, ALK, ALOX5, ANPEP, APEX1, APP, BCL2, BCL2L1, BTK, C5AR1, CASP1, CASP3, CASP6, CAV1, CCL2, CCR4, CD38, CD40LG, CDC42, CEBPB, CHUK, COL18A1, COL1A1, CRP, CTSB, CTSD, CTSG, CXCL10, CXCL11, CXCL2, CXCL8, CXCR1, CXCR2, CYP3A4, DHFR, DPP4, DUSP16, ECE1, EDNRA, EDNRB, EGF, EGFR, EGLN1, ELANE, EPHX2, ERBB2, ERBB3, F2, F3, FASN, FLT4, FOS, FPR2, FYN, GCK, GLO1, GSTP1, GZMB, HIF1A, HMGCR, HMOX1, HPGD, HSP90B1, HSPB1, ICAM1, IDO1, IFNG, IKBKB, IL10, IL1A, IL1B, IL2, IL23A, IL2RA, IL4, IL6, ILK, INS, INSR, IRAK4, ITGAL, ITGB1, ITK, JUN, KCNH2, MAOA, MAP2K1, MAPK1, MAPK14, MAPK3, MAPK8, MCL1, MDM2, MGAM, MIF, MME, MMP1, MMP12, MMP13, MMP16, MMP2, MMP3, MMP8, MMP9, MPO, NFKBIA, NOS2, NOS3, P2RX7, PAK4, PARP1, PIK3CA, PIK3CB, PIK3CG, PIK3R1, PLA2G2A, PLA2G7, PLAT, PLAU, PNP, PPARA, PPP1CA, PRF1, PRKCA, PRKD1, PSMB8, PTGER2, PTGES, PTGS1, PTGS2, PTK2, PTPRC, RAC1, RELA, RIPK3, ROCK1, SCD, SELE, SERPINE1, SH2D2A, SIRT1, SOD1, SPP1, SRC, STAT1, STAT3, STAT6, TBK1, TGFB1, THBD, TKT, TLR4, TLR9, TNF, TP53, TTR, TYK2, TYMS, UBA1, VCAM1, XDH
Column: peerj-13-19960-s002.xlsx-Sheet1-Target

Paper: PMC12478307
